Gene lists read by software from the paper's tables and supplementary files (Rummagene). Names were converted to human gene symbols, whatever the organism studied; row order is not kept.

Genes (10): RPS13, RPS15, RPS16, RPS17, RPS18, RPS19, RPS20, RPS21, RPS23, RPS24
Column: RA-009-C9RA04823E.nxml--No_1
Caption: It can be seen from the **Table 4**  Quality sequencing of the 24 tested samplesaS13S14S15S16S17S18S19S20S21S22S23S24

Paper: PMC9075033
